Gene lists read by software from the paper's tables and supplementary files (Rummagene). Names were converted to human gene symbols, whatever the organism studied; row order is not kept.

Genes (5): EIF2A ATF4 ZNF598 GCN1 EIF2AK4
Column: 41467_2025_66514_MOESM6_ESM.xlsx-Blad1-Target

Paper: PMC12749252
